Paper: PMC3727188
Source: Rummagene, which extracts columns of genes from supplementary tables. Genes are given as human symbols even where the study used another organism, and not in the table's order.

Column: ISRN.DERMATOLOGY2013-812029.nxml--Cytokine
Caption: IL-3, IL-5, IL-9, IL-12, IL-13, eotaxin, IFN-γ, and MCP-1, were observed in experimental EBA (**Table 5**)  Cytokine expression in experimental EBATNF-αMIP-1αGM-CSFG-CSFIL-1αIL-1βIL-2IL-3IL-4IL-5IL-6IL-9IL-10IL-12IL-13IL-17IL-24EotaxinRANTESIFN-γMCP-1CXCL1 and CXCL2CXCL3CXCL5
Genes (14): IL13, IL10, IL5, IL1B, IL3, IL17A, CCL2, CXCL3, IL4, IL6, CXCL5, CCL5, IL2, IL9
